Paper: PMC13619680
Gene lists read by software from the paper's tables and supplementary files (Rummagene). Names were converted to human gene symbols, whatever the organism studied; row order is not kept.

Column: v1.xml-Table_2-Gene
Genes (14): LIPE PCK1 FASN PPARG CS SLC2A1 SLC2A4 GPD1 LPIN1 IDH2 NOS2 GK ACTB PNPLA2
